Paper: PMC9535845
Source: Rummagene, which extracts columns of genes from supplementary tables. Genes are given as human symbols even where the study used another organism, and not in the table's order.

Column: 12916_2022_2535_MOESM1_ESM.xls-Table_S4-Unnamed_5; 12916_2022_2535_MOESM1_ESM.xls-Table_S6-Unnamed_4
Caption: For both study populations, ascertainment of cancer diagnoses has been previously described [7, **1**]  Additional file 1: Table S1. Cancer Site Coding Following SEER and WHO Guidelines. Table S2. Unique Cancer Pairs and Sample Counts in the Kaiser Permanente Research Bank and UK Biobank. Table S3. Sample Counts for Shared Index Cancers Across All Diagnoses in the Kaiser Permanente Research Bank and UK Biobank. Table S4. Single Variant Association Summary Statistics for Multiple Primary Cancers Combined or Grouped by Organ Site. Table S5. Gene-Based Association Summary Statistics for Multiple Primary Cancers Combined or Grouped by Organ Site. Table S6. Single Variant Burden in Individuals with Multiple Versus Single Cancers. Table S7. Gene-Based Burden in Individuals with Multiple Versus Single Cancers
Genes (24): DNA2 TCF25 RCBTB1 MC1R SRSF2 POU5F1B NCBP1 PDE4DIP DEF8 SMC2 KLK3 SF3B1 CPNE7 RANBP2 RTKN2 UFL1 IGIP ADGRB1 PSCA SDK1 CHEK2 ZNF106 RNF123 ASXL1

Column: 12916_2022_2535_MOESM1_ESM.xls-Table_S5-Unnamed_1; 12916_2022_2535_MOESM1_ESM.xls-Table_S7-Unnamed_1
Genes (10): SLC6A2 CHEK2 JAK2 TET2 ASXL1 ATM DDX41 SAMHD1 BRCA2 BRCA1
